Source: Rummagene, which extracts columns of genes from supplementary tables. Genes are given as human symbols even where the study used another organism, and not in the table's order.

Genes (16): C2 SKIC2 C4A WHR1 PRRT1 GPSM3 EHMT2 DXO NELFE AGPAT1 ATF6B PPT2 CFB PBX2 AGER TNXB
Column: 1479-7364-3-3-221-S3.PDF-135-BAT8

Genes (19): HLA-DMB ANKRD2 AVPI1 HLA-DRB1 GPSM3 HLA-DRB5 HLA-DMA TAP2 HLA-DOA MARVELD1 PI4K2A PSMB9 BRD2 HLA-DQB2 ZFYVE27 HLA-DRA HOGA1 TAP1 PSMB8
Column: 1479-7364-3-3-221-S3.PDF-136-GPSM3

Genes (21): CHUK PDZD7 HIF1AN PYROXD2 TWNK CNNM1 CWF19L1 COX15 NDUFB8 SLC25A28 PAX2 LOXL4 NKX2-3 LZTS2 MRPL43 CUTC GOT1 BLOC1S2 HPS1 SEC31B ABCC2
Column: 1479-7364-3-3-221-S3.PDF-137-AVPI1

Genes (25): PCGF6 GBF1 WBP1L KAZALD1 PSD LBX1 TRIM8 CUEDC2 FGF8 SFXN3 BTRC LDB1 C10orf95 HPS6 BORCS7 CNNM2 KCNIP2 NOLC1 TLX1 ACTR1A ARL3 TAF5 FBXW4 NFKB2 POLL
Column: 1479-7364-3-3-221-S3.PDF-138-BA108L7_2

Genes (26): ABLIM1 HABP2 GSTO1 DCLRE1A SORCS1 COL17A1 NEURL1 DUSP5 SMC3 CASP7 EMX2 ADRA2A TAF5 CALHM2 VTI1A MXI1 ZDHHC6 CALHM1 CALHM3 PDZD8 ACSL5 SORCS3 PDCD4 ITPRIP SPMIP5 CFAP43
Column: 1479-7364-3-3-221-S3.PDF-139-TAF5

Genes (14): FGFR2 SEC23IP DENND10 INPP5F WDR11 RGS10 BAG3 SFXN4 GRK5 NSMCE4A PRDX3 EIF3A TACC2 NANOS1
Column: 1479-7364-3-3-221-S3.PDF-140-EMX2

Genes (18): TCERG1L BNIP3 INPP5A LHPP JAKMIP3 DHX32 DMBT1 DPYSL4 BUB3 BCCIP CUZD1 PTPRE C10orf88 MKI67 PSTK CHST15 ADAM12 CFAP46
Column: 1479-7364-3-3-221-S3.PDF-141-TACC2

Genes (9): KNDC1 VENTX ECHS1 ADAM8 SYCE1 CALY TUBGCP2 PAOX ZNF511
Column: 1479-7364-3-3-221-S3.PDF-142-C10orf92

Genes (17): MRM2 SNX8 EIF2AK1 GNA12 CYTH3 PMS2 IQCE ACTB RNF216 FSCN1 EIF3B SDK1 AIMP2 BRAT1 MAD1L1 FBXL18 NUDT1
Column: 1479-7364-3-3-221-S3.PDF-150-MGC9712

Genes (18): HYCC1 IL6 TSPAN13 SP4 TOMM7 BZW2 ZDHHC4 KDELR2 AHR ZNF12 KLHL7 COXFA4 ANKMY2 ARL4A ETV1 DNAH11 GPNMB SNX13
Column: 1479-7364-3-3-221-S3.PDF-151-PSCD3

Genes (18): HOXA3 HOXA9 HNRNPA2B1 HOXA2 NFE2L3 SKAP2 CYCS HOXA11 TRA2A GSDME SNX10 HOXA4 HOXA10 HOXA1 SPMIP4 HOXA7 OSBPL3 STK31
Column: 1479-7364-3-3-221-S3.PDF-152-IMP-3

Genes (21): NT5C3A CREB5 SEPTIN7 JAZF1 AQP1 FKBP9 ELMO1 STARD3NL HOXA11 FKBP14 RALA YAE1 TAX1BP1 AOAH CHN2 ZNRF2 RP9 EPDR1 ANLN NOD1 HIBADH
Column: 1479-7364-3-3-221-S3.PDF-153-HOXA11

Genes (27): NPC1L1 AEBP1 GCK POLM STK17A URGCP DBNL TMED4 OGDH DDX56 CDK13 MPLKIP INHBA MRPL32 BLVRA C7orf25 PSMA2 CAMK2B MRPS24 SUGCT YKT6 PGAM2 SPDYE1 CCM2 PPIA POLD2 PURB
Column: 1479-7364-3-3-221-S3.PDF-154-CDC2L5

Genes (19): GUSB GRB10 CHCHD2 TPST1 UPP1 FIGNL1 ZNF117 SEC61G LANCL2 RAMP3 PSPH ZNF138 DDC CRCP ASL HUS1 COBL RABGEF1 CCT6A
Column: 1479-7364-3-3-221-S3.PDF-155-RAMP3

Genes (24): CLIP2 RCC1L GTF2I DNAJC30 LIMK1 STX1A TMEM120A FKBP6 NSUN5 BAZ1B MDH2 METTL27 GTF2IRD1 HIP1 EIF4H BUD23 TBL2 FZD9 TRIM50 LAT2 STYXL1 BCL7B CLDN4 ABHD11
Column: 1479-7364-3-3-221-S3.PDF-156-WBSCR20C

Genes (21): ZP3 STEAP1 FZD1 RUNDC3B TMEM243 MTERF1 PEX1 DTX2 GATAD1 FGL2 DMTF1 YWHAG HSPB1 CACNA2D1 ADAM22 SLC25A40 CROT TMEM60 POMZP3 RSBN1L AKAP9
Column: 1479-7364-3-3-221-S3.PDF-157-FLJ37078

Genes (19): GNGT1 PON1 SLC25A13 BCAR1 DLX5 ZSCAN25 CDK6 SGCE ASNS PTCD1 BRI3 COL1A2 AZGP1 PDAP1 PON2 ZKSCAN5 CPSF4 TRIM4 LMTK2
Column: 1479-7364-3-3-221-S3.PDF-158-MGC40405

Genes (15): AP4M1 GPC2 GAL3ST4 TAF6 ZNF3 STAG3 MCM7 MOSPD3 PILRA PILRB ZCWPW1 FBXO24 GIGYF1 GNB2 AGFG2
Column: 1479-7364-3-3-221-S3.PDF-159-ZNF3

Genes (16): POLR2J2 AP1S1 SERPINE1 POLR2J CUX1 PRKRIP1 CLDN15 ZNHIT1 ACHE ORAI2 TRIM56 FBXL13 MOGAT3 SLC12A9 VGF SRRT
Column: 1479-7364-3-3-221-S3.PDF-160-SLC12A9

Genes (21): LHFPL3 LRRN3 HBP1 DUS4L PSMC2 PIK3CG SYPL1 PRKAR2B ZNF277 KMT2E RINT1 COG5 SLC26A4 NAMPT IFRD1 CBLL1 DNAJB9 IMMP2L DLD ATXN7L1 SRPK2
Column: 1479-7364-3-3-221-S3.PDF-161-PMPCB

Genes (23): FSCN3 FLNC HILPDA SND1 ATP6V1F AASS CALU LRRC4 RBM28 LSM8 ST7 NDUFA5 RNF133 IMPDH1 WASL PAX4 CTTNBP2 FAM3C ARF5 CAPZA2 KCND2 TES ING3
Column: 1479-7364-3-3-221-S3.PDF-162-FLJ13576

Genes (20): NRF1 IRF5 CEP41 HIPK2 FMC1 DGKI BPGM SLC37A3 CHCHD3 AKR1B10 CNOT4 ZC3HAV1 PODXL SLC35B4 WDR91 PARP12 TRIM24 SMO MEST TNPO3
Column: 1479-7364-3-3-221-S3.PDF-163-ATP6V1F

Genes (14): TRPV6 ZYX SOFU1 PDIA4 TPK1 CUL1 EPHA1 ZNF467 GSTK1 EPHB6 CASP2 ZNF212 ZNF398 EZH2
Column: 1479-7364-3-3-221-S3.PDF-164-SSBP1

Genes (14): GIMAP5 ABCB8 CDK5 KCNH2 ASIC3 GIMAP7 TMEM176B GIMAP2 REPIN1 SLC4A2 FASTK TMEM176A GIMAP1 NOS3
Column: 1479-7364-3-3-221-S3.PDF-165-REPIN1

Genes (17): ACTR3B CRYGN RHEB GALNT11 LMBR1 ABCF2 KMT2C ASB10 SMARCD3 RNF32 PAXIP1 PRKAG2 TMUB1 SHH EN2 NUB1 INSIG1
Column: 1479-7364-3-3-221-S3.PDF-166-CENTG3

Genes (14): ZNF596 PINX1 FBXO25 MSRA CSMD1 DLGAP2 DNAJB6 PRSS55 SOX7 TNKS CLDN23 NCAPG2 CLN8 PPP1R3B
Column: 1479-7364-3-3-221-S3.PDF-167-HLXB9

Genes (19): DOK2 NPM2 FGL1 CTSB SH2D4A XPO7 MTMR9 FDFT1 SLC35G5 ZDHHC2 CNOT7 FAM167A ATP6V1B2 ASAH1 PCM1 MTUS1 NEIL2 FGF20 MICU3
Column: 1479-7364-3-3-221-S3.PDF-168-PINX1

Genes (20): DMTN EGR3 TNFRSF10D LGI3 FHIP2B PEBP4 REEP4 PDLIM2 ENTPD4 BIN3 POLR3D BMP1 TNFRSF10A PPP3CC SFTPC TNFRSF10C SORBS3 CCAR2 RHOBTB2 SLC39A14
Column: 1479-7364-3-3-221-S3.PDF-169-EPB49

Genes (22): UBXN8 LEPROTL1 ADRA1A CDCA2 ELP3 ADAM7 GTF2E2 KCTD9 CLU KIF13B ZNF395 PBK TRIM35 NKX3-1 DPYSL2 PPP2CB PTK2B SCARA3 ENTPD4 BNIP3L FBXO16 DUSP4
Column: 1479-7364-3-3-221-S3.PDF-170-ENTPD4

Genes (21): ADAM9 ADRB3 ADAM32 TM2D2 PLPBP KAT6A ERLIN2 ANK1 PURG TACC1 BAG4 LSM1 GOLGA7 EIF4EBP1 LETM2 STAR RAB11FIP1 GINS4 ADGRA2 NRG1 UNC5D
Column: 1479-7364-3-3-221-S3.PDF-171-PURG

Genes (20): IKBKB FNTA DKK4 MCM4 SLC20A2 ATP6V1H RGS20 TGS1 PRKDC POLB HOOK3 AP3M2 LYPLA1 TCEA1 CHRNB3 UBE2V2 RB1CC1 THAP1 CHRNA6 OPRK1
Column: 1479-7364-3-3-221-S3.PDF-172-MYST3

Genes (21): RAB2A PREX2 SDR16C5 CHCHD7 CYP7A1 CA8 SGK3 NCOA2 ARFGEF1 ASPH VCPIP1 PLAG1 TRAM1 ADHFE1 NSMAF YTHDF3 RPS20 LACTB2 MTFR1 SDCBP COPS5
Column: 1479-7364-3-3-221-S3.PDF-173-FLJ32370

Genes (22): RPL7 ELOC STAU2 CHMP4C WWP1 PEX2 FABP5 CA2 LACTB2 TPD52 ZBTB10 RMDN1 MRPS28 FABP4 PKIA RDH10 HNF4G SNX16 PI15 LY96 E2F5 HEY1
Column: 1479-7364-3-3-221-S3.PDF-174-LACTB2

Genes (19): RPL30 TP53INP1 GDF6 PDP1 DECR1 SDC2 PLEKHF2 CCNE2 PTDSS1 FSBP MTERF3 OSGIN2 RIDA CPQ RAD54B TSPYL5 GEM RUNX1T1 MTDH
Column: 1479-7364-3-3-221-S3.PDF-175-MMP16

Genes (16): OSR2 GRHL2 RRM2B YWHAZ PABPC1 POLR2K ODF1 UBR5 AZIN1 SPAG1 KLF10 RNF19A NCALD STK3 COX6C KCNS2
Column: 1479-7364-3-3-221-S3.PDF-176-FLJ13955

Genes (30): ATAD2 TNFRSF11B LRP12 MTBP EMC2 ZHX2 SAMD12 CTHRC1 OXR1 ENPP2 MRPL13 BAALC EBAG9 HAS2 ZFPM2 FBXO32 TRPS1 RAD21 ATP6V1C1 EIF3E TAF2 MAL2 MED30 DEPTOR ZHX1 DPYS ENY2 DSCC1 NUDCD1 SLC25A32
Column: 1479-7364-3-3-221-S3.PDF-177-OAZIN

Genes (14): NDUFB9 MYC KHDRBS3 ZNF572 CYRIB PHF20L1 SLA NDRG1 TRIB1 KCNQ3 TG ST3GAL1 ZFAT SQLE
Column: 1479-7364-3-3-221-S3.PDF-178-RNF139

Genes (12): ARC LYNX1 PSCA TOP1MT CHRAC1 ADGRB1 LY6E CYP11B2 PTP4A3 AGO2 LYPD2 KCNK9
Column: 1479-7364-3-3-221-S3.PDF-179-LOC51059

Genes (13): PLEC GPAA1 GFUS GSDMD MAF1 PUF60 CYC1 EXOSC4 SCRIB MAPK15 NAPRT PARP10 EEF1D
Column: 1479-7364-3-3-221-S3.PDF-180-TOP1MT

Genes (14): ADCK5 HSF1 FOXH1 MAF1 TONSL KIFC2 DGAT1 ZFTRAF1 CPSF1 GPT VPS28 SLC52A2 BOP1 PPP1R16A
Column: 1479-7364-3-3-221-S3.PDF-181-MAF1

Genes (16): INSL6 JAK2 ZNF7 LRRC14 FOXD4 RFX3 DOCK8 RCL1 CDC37L1 PUM3 KANK1 SMARCA2 COMMD5 RPL8 ZNF250 GLIS3
Column: 1479-7364-3-3-221-S3.PDF-182-LOC113655

Genes (21): MLANA CCDC171 PLIN2 KDM4C IFNA21 KLHL9 CD274 RPS6 GLDC PSIP1 SAXO1 SNAPC3 PLGRKT RRAGA MLLT3 PDCD1LG2 NFIB TTC39B UHRF2 ZDHHC21 HAUS6
Column: 1479-7364-3-3-221-S3.PDF-183-C9orf46

Genes (19): SMU1 BAG1 IFNK TAF1L DNAJA1 B4GALT1 UBE2R2 ELAVL2 CHMP5 CDKN2B AQP7 CAAP1 ACO1 APTX AQP3 NFX1 CDKN2A SPINK4 TEK
Column: 1479-7364-3-3-221-S3.PDF-184-KLHL9

Genes (14): UBE2R2 CNTFR RPP25L SPMIP6 DNAI1 GALT DCTN3 IL11RA DCAF12 SIGMAR1 UBAP2 CCL27 ENHO FAM219A
Column: 1479-7364-3-3-221-S3.PDF-185-UBE2R2

Genes (20): SIT1 CCIN RECK CCL27 UNC13B HINT2 PIGO TPM2 ATOSB GBA2 ARHGEF39 TLN1 CD72 VCP GLIPR2 SPAG8 DNAJB5 TMEM8B TESK1 CREB3
Column: 1479-7364-3-3-221-S3.PDF-186-CCL27

Genes (20): TJP2 EXOSC3 SHB PABIR1 ENTREP1 FRMPD1 FXN SLC25A51 ZCCHC7 GNE MELK PAX5 RNF38 ANKRD20A1 TOMM5 CLTA TRMT10B GRHPR APBA1 POLR1E
Column: 1479-7364-3-3-221-S3.PDF-187-CCIN

Genes (23): TRPM3 OSTF1 PCSK5 VPS13A IDNK ANXA1 TLE4 RORB KLF9 PSAT1 GNAQ GCNT1 ZFAND5 RASEF C9orf40 APBA1 ABHD17B CEMIP2 NMRK1 C9orf85 ALDH1A1 SMC5 TLE1
Column: 1479-7364-3-3-221-S3.PDF-188-APBA1

Genes (16): GKAP1 NFIL3 CDK20 QNG1 RMI1 AUH IDNK GOLM1 SECISBP2 CKS2 ISCA1 AGTPBP1 GAS1 GADD45G HNRNPK SEMA4D
Column: 1479-7364-3-3-221-S3.PDF-189-C9orf103

Genes (21): PTPDC1 ZNF367 FAM120AOS SUSD3 PHF2 AOPEP CARD19 CTSV NINJ1 PTCH1 IPPK HABP4 TSTD2 NCBP1 BARX1 OGN FGD3 FAM120A FBP1 CDC14B TDRD7
Column: 1479-7364-3-3-221-S3.PDF-190-IARS

Genes (14): SEC61B NR4A3 CORO2A INVS FOXE1 TRMO STX17 ALG2 HEMGN ANP32B NANS TEX10 TRIM14 TGFBR1
Column: 1479-7364-3-3-221-S3.PDF-191-C9orf97

Genes (30): INIP C9orf43 TXN SLC44A1 ALDOB TMEFF1 RNF20 ZNF462 BAAT TMEM38B ALAD BSPRY CDC26 EPB41L4B TMEM245 ABCA1 FSD1L NIPSNAP3A SLC31A2 FKTN KLF4 GRIN3A PALM2AKAP2 SUSD1 ZFP37 ZNF189 HDHD3 SHOC1 CTNNAL1 UGCG
Column: 1479-7364-3-3-221-S3.PDF-192-MGC17337

Genes (20): BHLHE40 RGS3 AMBP PSMD5 TRIM32 CDK5RAP2 WHRN DAB2IP TNFSF8 AKNA RAB14 TTLL11 KIF12 TRAF1 PAPPA GSN C9orf43 TMEM268 ASTN2 STOM
Column: 1479-7364-3-3-221-S3.PDF-193-C9orf43

Genes (20): RC3H2 PSMB7 PBX3 NR6A1 RABEPK CRB2 MORN5 PTGS1 RPL35 RBM18 RABGAP1 HSPA5 SLC2A8 ARPC5L ZBTB26 SCAI OLFML2A MRRF STRBP ANGPTL2
Column: 1479-7364-3-3-221-S3.PDF-194-C9orf20

Genes (16): LRSAM1 SLC25A25 TTC16 ENG PTGES2 AK1 CDK9 RPL12 ST6GALNAC6 STXBP1 FPGS NAIF1 ST6GALNAC4 BBLN LCN2 PIP5KL1
Column: 1479-7364-3-3-221-S3.PDF-195-ZNF79

Genes (22): ZER1 COQ4 SH3GLB2 CERCAM DYNC2I2 SPTAN1 PTPA GLE1 TBC1D13 KYAT1 MIGA2 ODF2 SET SPOUT1 URM1 TRUB2 DOLPP1 CIZ1 SLC27A4 DOLK LRRC8A ZDHHC12
Column: 1479-7364-3-3-221-S3.PDF-196-DNM1

Genes (19): NCS1 C9orf78 PTGES CRAT ABL1 IER5L FIBCD1 FNBP1 EXOSC2 UCK1 FAM78A PRRX2 AIF1L PRDM12 TOR1A ASS1 POMT1 ASB6 NTMT1
Column: 1479-7364-3-3-221-S3.PDF-197-PPP2R4

Genes (17): GFI1B NTNG2 SURF4 RALGDS GTF3C4 RPL7A RAPGEF1 SURF1 BARHL1 GTF3C5 TTF1 TSC1 SURF6 MED22 SPACA9 SURF2 DDX31
Column: 1479-7364-3-3-221-S3.PDF-198-UCK1

Genes (17): CACFD1 OBP2A WDR5 BRD3 PPP1R26 PIERCE1 CAMSAP1 COL5A1 NACC2 SNAPC4 MRPS2 LHX3 SARDH ENTR1 UBAC1 VAV2 OLFM1
Column: 1479-7364-3-3-221-S3.PDF-199-ADAMTS13

Genes (12): MAMDC4 FBXW5 TRAF2 CLIC3 LCN15 ABCA2 RABL6 PHPT1 AGPAT2 C8G LCN12 EDF1
Column: 1479-7364-3-3-221-S3.PDF-200-FLJ36779

Genes (12): NELFB ANAPC2 SAPCD2 ENTPD2 NPDC1 FUT7 MAN1B1 SLC34A3 TPRN UAP1L1 NOXA1 SSNA1
Column: 1479-7364-3-3-221-S3.PDF-201-FUT7

Genes (17): IL2RA NOXA1 PITRM1 MRPL41 NSMF ADARB2 KLF6 PNPLA7 IDI1 WDR37 ENTPD8 GDI2 DPH7 FBH1 PFKP GTPBP4 AKR1E2
Column: 1479-7364-3-3-221-S3.PDF-202-NOXA1

Genes (18): DHTKD1 MCM10 SEC61A2 ATP5F1C KIN PFKFB3 RBM17 PHYH PRKCQ CELF2 NUDT5 ECHDC3 ITIH5 SEPHS1 OPTN UPF2 GATA3 CAMK1D
Column: 1479-7364-3-3-221-S3.PDF-203-RBM17

Genes (20): ENKUR NSUN6 CACNB2 DCLRE1C PRTFDC1 TRDMT1 BMI1 PIP4K2A MLLT10 RPP38 MSRB2 ARHGAP21 HACD1 STAM NMT2 HSPA14 GPR158 SPAG6 DNAJC1 SUV39H2
Column: 1479-7364-3-3-221-S3.PDF-204-C10orf30

Genes (22): CUL2 EPC1 YME1L1 WAC MKX NRP1 ZNF248 ACBD5 CCNY RAB18 APBB1IP ARHGAP12 ABI1 CREM SVIL MASTL FZD8 ODAD2 ZEB1 MAP3K8 BAMBI ITGB1
Column: 1479-7364-3-3-221-S3.PDF-205-APBB1IP

Genes (23): ZNF22 WDFY4 CSGALNACT2 ZNF488 ZNF239 C10orf71 ZNF33B RASSF4 HNRNPF ZFAND4 CXCL12 ERCC6 NCOA4 GPRIN2 SGMS1 ARHGAP22 ANXA8 OGDHL GDF10 TIMM23 CHAT ZNF485 BMS1
Column: 1479-7364-3-3-221-S3.PDF-206-ZNF248

Genes (19): CISD1 RHOBTB1 RTKN2 ADO EGR2 NRBF2 JMJD1C ZNF365 SGMS1 CTNNA3 TFAM CSTF2T LRRTM3 SLC16A9 UBE2D1 ZWINT REEP3 IPMK CCDC6
Column: 1479-7364-3-3-221-S3.PDF-207-TMEM23

Genes (21): DDX50 MACROH2A2 PRF1 AIFM2 SIRT1 VPS26A TYSND1 CCAR1 SGPL1 PSAP HK1 SLC29A3 PBLD NEUROG3 SUPV3L1 HNRNPH3 CDH23 SAR1A TSPAN15 HERC4 FAM241B
Column: 1479-7364-3-3-221-S3.PDF-208-DNAJC12

Genes (18): CHCHD1 PLAU SPOCK2 POFUT4 DNAJC9 MICU1 P4HA1 CAMK2G PPP3CB PLA2G12B ADK MSS51 ANXA7 SEC24C AP3M1 DDIT4 ASCC1 DNAJB12
Column: 1479-7364-3-3-221-S3.PDF-209-SPOCK2

Genes (19): ADIRF SHLD2 POLR3A OPN4 SH2D4B COMTD1 PRXL2A SFTPD GLUD1 BMPR1A ZNF503 MAT1A TMEM254 LDB3 WAPL VDAC2 MMRN2 TSPAN14 SFTPA2
Column: 1479-7364-3-3-221-S3.PDF-210-ADK

Genes (28): CPEB3 IFIT5 PTEN FRA10AC1 IFIT3 CH25H MINPP1 LIPA RPP30 PAPSS2 STAMBPL1 PCGF5 PANK1 HHEX EXOC6 TNKS2 HECTD2 CEP55 MARCHF5 GLUD1 BTAF1 IFIT1 HTR7 KIF11 ATAD1 FAS RBP4 IDE
Column: 1479-7364-3-3-221-S3.PDF-211-GLUD1

Genes (22): PDLIM1 DNTT SLC35G1 EXOSC1 SORBS1 MMS19 ALDH18A1 RRP12 AVPI1 PIK3AP1 CCNJ TCTN3 ANKRD2 ENTPD1 UBTD1 TLL2 ZDHHC16 FRAT2 NOC3L SLIT1 LCOR TM9SF3
Column: 1479-7364-3-3-221-S3.PDF-212-TMEM20

Genes (23): NDUFB8 HPS1 ENTPD7 SLC25A28 BLOC1S2 SEMA4G SFXN3 LOXL4 SLF2 PAX2 TWNK LZTS2 GOT1 PDZD7 SCD CUTC ZFYVE27 COX15 MARVELD1 NKX2-3 SFRP5 PYROXD2 KAZALD1
Column: 1479-7364-3-3-221-S3.PDF-213-AVPI1

Genes (15): OGA KCNIP2 POLL GBF1 PPRC1 LDB1 FGF8 NFKB2 HPS6 NPM3 PITX3 LBX1 DPCD FBXW4 BTRC
Column: 1479-7364-3-3-221-S3.PDF-214-KAZALD1

Genes (19): TAF5 BORCS7 NEURL1 GSTO1 TRIM8 ARL3 CALHM2 CNNM2 INA CUEDC2 SLK PSD ATP5MK ACTR1A PCGF6 STN1 ITPRIP GSTO2 SFR1
Column: 1479-7364-3-3-221-S3.PDF-215-PSD

Genes (28): PDCD4 ITPRIP ACSL5 GPAM FAM204A SMC3 MXI1 ADRA2A SHOC2 XPNPEP1 SMNDC1 NANOS1 DCLRE1A ADD3 ZDHHC6 CACUL1 NHLRC2 RAB11FIP2 DUSP5 SORCS3 TRUB1 SPMIP5 DENND10 PDZD8 SORCS1 SLC18A2 VTI1A EIF3A
Column: 1479-7364-3-3-221-S3.PDF-216-KIAA1754

Genes (20): BUB3 ACADSB TIAL1 RGS10 ATE1 C10orf88 PLEKHA1 LHPP CHST15 GPR26 INPP5F GRK5 OAT BAG3 DMBT1 CUZD1 SEC23IP FAM53B PRDX3 IKZF5
Column: 1479-7364-3-3-221-S3.PDF-217-PRDX3

Genes (19): CALY FANK1 ECHS1 EDRF1 MKI67 ZNF511 UTF1 VENTX DHX32 DPYSL4 PTPRE TUBGCP2 MGMT ADAM8 STK32C JAKMIP3 PWWP2B CFAP46 PRAP1
Column: 1479-7364-3-3-221-S3.PDF-218-CTBP2

Genes (15): IFITM2 CDHR5 HRAS RNH1 PTDSS2 SIRT3 CIMAP1A IFITM1 SIGIRR PSMD13 RASSF7 IFITM3 PAOX BET1L IRF7
Column: 1479-7364-3-3-221-S3.PDF-219-ECHS1

Genes (13): PNPLA2 MUC2 TOLLIP TALDO1 PIDD1 DEAF1 DUSP8 BRSK2 SLC25A22 CD151 CEND1 AP2A2 POLR2L
Column: 1479-7364-3-3-221-S3.PDF-220-LOC283232

Genes (17): PHLDA2 SLC67A1 IGF2 INS LSP1 TSSC4 ASCL2 TNNT3 CTSD KCNQ1 CD81 DUSP8 ZNF195 SYT8 NAP1L4 TSPAN32 TNNI2
Column: 1479-7364-3-3-221-S3.PDF-221-DUSP8

Genes (23): TRIM21 NUP98 RRM1 MMP26 STIM1 TRIM68 OR51E2 CAVIN3 CCKBR OR51E1 RRP8 TIMM10B HBG2 TRIM3 CHRNA10 ART1 RHOG TRIM22 ILK TRIM34 TAF10 ARFIP2 SMPD1
Column: 1479-7364-3-3-221-S3.PDF-222-ZNF195

Genes (22): DENND2B EIF3F NRIP3 AMPD3 STK33 EIF4G2 CYB5R2 TPP1 TMEM9B IPO7 RNF141 DENND5A SWAP70 ADM IRAG1 RPL27A SBF2 MICAL2 ZNF143 AKIP1 SYT9 LMO1
Column: 1479-7364-3-3-221-S3.PDF-223-CLN2

Genes (27): COPB1 CALCA ZDHHC13 FAR1 PSMA1 BMAL1 HTATIP2 USH1C SERGEF RPS13 MRGPRX3 SPON1 NAV2 KCNJ11 CALCB LDHA TSG101 RRAS2 UEVLD TEAD1 HPS5 PARVA PDE3B GTF2H1 LDHC SAA1 PLEKHA7
Column: 1479-7364-3-3-221-S3.PDF-224-PARVA

Genes (22): LGR4 TRIM44 FJX1 CD44 NELL1 LMO2 CAPRIN1 WT1 MUC15 KCNA4 EIF3M CD59 ELP4 KIF18A SLC1A2 ABTB2 APIP DCDC1 BDNF RCN1 EHF GAS2
Column: 1479-7364-3-3-221-S3.PDF-225-HTATIP2

Genes (25): EXT2 MAPK8IP1 DGKZ PEX16 CHST1 PACSIN3 NR1H3 RAG2 TRAF6 HSD17B12 CREB3L1 CD82 ZNF408 ATG13 MADD COMMD9 LARGE2 API5 ARFGAP2 ACCS MDK SLC35C1 CRY2 ARHGAP1 RAG1
Column: 1479-7364-3-3-221-S3.PDF-226-COMMD9

Genes (24): KBTBD4 TIMM10 SLC43A3 YPEL4 TMX2 RAPSN P2RX3 MTCH2 PTPRJ PSMC3 MED19 SELENOH ZDHHC5 CNOT12 CELF1 FNBP4 C1QTNF4 UBE2L6 NDUFS3 LPXN ZFP91 MADD SLC39A13 SLC43A1
Column: 1479-7364-3-3-221-S3.PDF-227-MADD

Genes (19): TMEM258 MYRF PRPF19 FADS1 FADS2 STX3 BEST1 MS4A10 FEN1 OSBP DDB1 RAB3IL1 TMEM132A CD5 SYT7 LPXN FADS3 SLC15A3 CNTF
Column: 1479-7364-3-3-221-S3.PDF-228-LPXN

Genes (14): ROM1 EEF1G ZBTB3 TUT1 BSCL2 B3GAT3 GNG3 GANAB STX5 TAF6L SLC3A2 MTA2 FTH1 INTS5
Column: 1479-7364-3-3-221-S3.PDF-229-FTH1

Genes (20): PLAAT2 PRDX5 FLRT1 FKBP2 OTUB1 PLAAT4 MARK2 RCOR2 BAD STIP1 DNAJC4 COX8A FERMT3 MACROD1 ESRRA SLC22A8 SLC22A6 PLAAT3 RTN3 VEGFB
Column: 1479-7364-3-3-221-S3.PDF-230-SLC22A6

Genes (22): RASGRP2 SNX15 CAPN1 CDC42EP2 DPF2 MAP4K2 SLC22A11 FAU SF1 ARL2 EHD1 NAALADL1 SYVN1 NRXN2 MEN1 TM7SF2 PYGM MRPL49 TRMT112 SAC3D1 RPS6KA4 GPHA2
Column: 1479-7364-3-3-221-S3.PDF-231-PRDX5

Genes (15): FOSL1 FAM89B KAT5 CFL1 FIBP SCYL1 DRAP1 SIPA1 MUS81 MAP3K11 OVOL1 FRMD8 CCDC85B EFEMP2 RELA
Column: 1479-7364-3-3-221-S3.PDF-232-DPF2

Genes (15): RAB1B GAL3ST3 SART1 KLC2 MRPL11 BRMS1 YIF1A CD248 DPP3 PACS1 CTSF RIN1 BBS1 ACTN3 B3GNT6
Column: 1479-7364-3-3-221-S3.PDF-233-Bles03

Genes (14): GRK2 PC LRFN4 CLC RBM14 RHOD POLD4 RBM4B PTPRCAP SSH3 RAD9A SYT12 RBM4 RCE1
Column: 1479-7364-3-3-221-S3.PDF-234-CCS

Genes (24): TESMIN NDUFV1 C11orf24 AIP ACY3 NDUFS8 TPCN2 LRP5 PITPNM1 KMT5B MRPL21 FGF4 PTPRCAP TBX10 UNC93B1 CPT1A CORO1B LTO1 TCIRG1 FADD CCND1 CABP4 IGHMBP2 MRGPRF
Column: 1479-7364-3-3-221-S3.PDF-235-PTPRCAP

Genes (17): FOLR1 PLEKHB1 ARHGEF17 FOLR3 P2RY6 PHOX2A IL18BP PPFIA1 NADSYN1 ARAP1 RELT DHCR7 STARD10 CTTN RNF121 NUMA1 FCHSD2
Column: 1479-7364-3-3-221-S3.PDF-236-PPFIA1

Genes (22): AQP11 MYO7A AAMDC GDPD5 UCP3 ALG8 RSF1 PGM2L1 PPME1 DGAT2 POLD3 UCP2 PAK1 P4HA3 NDUFC2 COA4 GAB2 WNT11 CAPN5 TSKU SERPINH1 UVRAG
Column: 1479-7364-3-3-221-S3.PDF-237-RAB6A

Genes (20): NAALAD2 MED17 GRM5 CTSC MTNR1B PCF11 HIKESHI FUT4 GPR83 SESN3 ANKRD49 FZD4 RAB38 BKGD PRCP EED RAB30 PICALM SYTL2 TMEM126B
Column: 1479-7364-3-3-221-S3.PDF-238-FLJ23441

Genes (25): KBTBD3 ACAT1 BIRC2 AASDHPPT BTG4 ELMOD1 ARHGAP20 CASP1 MAML2 POGLUT3 ATM BIRC3 TMEM123 TRPC6 CUL5 SIK2 DLAT DDX10 CRYAB HSPB2 YAP1 MMP13 CWF19L2 CFAP68 SLC35F2
Column: 1479-7364-3-3-221-S3.PDF-239-KIAA0092

Genes (19): IL10RA SCN4B TAGLN ZPR1 IL18 PAFAH1B2 PCSK7 TMPRSS5 TMPRSS4 TTC12 USP28 RBM7 HTR3A DSCAML1 BCO2 SDHD SIDT2 FXYD6 FXYD2
Column: 1479-7364-3-3-221-S3.PDF-240-SDHD

Genes (10): UBE4A JAML CD3G CXCR5 CD3D ATP5MG CD3E BCL9L DDX6 TMEM25
Column: 1479-7364-3-3-221-S3.PDF-241-AMICA

Genes (27): DPAGT1 VWA5A SLC37A4 ARHGEF12 POU2F3 HYOU1 NECTIN1 RPS25 HMBS SPA17 HINFP VPS11 OAF ABCG4 HSPA8 SCN3B TRAPPC4 UBASH3B SC5D BCL9L SORL1 NHERF4 USP2 C1QTNF5 MCAM CENATAC TRIM29
Column: 1479-7364-3-3-221-S3.PDF-242-BCL9L

Genes (19): CDON SLC37A2 VSIG2 ROBO4 FOXRED1 PUS3 ESAM CHEK1 ROBO3 SPA17 ETS1 PKNOX2 DDX25 NRGN ST3GAL4 STT3A TIRAP EI24 FLI1
Column: 1479-7364-3-3-221-S3.PDF-243-SPA17

Genes (19): FLI1 KCNJ5 NINJ2 SLC6A13 OPCML JAM3 ADAMTS8 ACAD8 SPATA19 ZBTB44 APLP2 KCNJ1 BARX2 RAD52 THYN1 NFRKB SLC6A12 ERC1 TP53AIP1
Column: 1479-7364-3-3-221-S3.PDF-244-FLI1

Genes (17): FERRY3 AKAP3 FOXM1 TSPAN9 TULP3 KCNA6 DCP1B CCND2 TIGAR ADIPOR2 CACNA1C FGF6 WNT5B ERC1 NRIP2 PRMT8 FBXL14
Column: 1479-7364-3-3-221-S3.PDF-245-ELKS

Genes (19): ZNF384 LAG3 CD27 PTMS MLF2 ACRBP GPR162 ANO2 SCNN1A CHD4 GNB3 NTF3 LPAR5 P3H3 CD4 IFFO1 CD9 GAPDH TAPBPL
Column: 1479-7364-3-3-221-S3.PDF-246-FLJ44874

Genes (16): AICDA M6PR EMG1 PEX5 SLC2A3 C12orf57 PTPN6 CLEC4E LPCAT3 C1RL CDCA3 FOXJ2 PHC1 USP5 CLSTN3 RBP5
Column: 1479-7364-3-3-221-S3.PDF-247-USP5

Genes (15): H2AJ BCL2L14 LRP6 DDX47 GUCY2C EMP1 CREBL2 GSG1 DUSP16 YBX3 GABARAPL1 GPRC5A ETV6 HEBP1 CDKN1B
Column: 1479-7364-3-3-221-S3.PDF-248-OCIL

Genes (20): MGST1 WBP11 STRAP IRAG2 SLCO1A2 H4C16 H2AJ KRAS C2CD5 SOX5 ST8SIA1 RECQL AEBP2 LDHB CMAS MGP PTPRO DNAI7 ARHGDIB KCNJ8
Column: 1479-7364-3-3-221-S3.PDF-249-H2AFJ

Genes (20): FGD4 CAPRIN2 SINHCAF YARS2 BICD1 PPFIBP1 PTHLH CPNE8 IPO8 MED21 SSPN MRPS35 DNM1L DDX11 ALG10 TM7SF3 FGFR1OP2 BHLHE41 FAR2 ITPR2
Column: 1479-7364-3-3-221-S3.PDF-250-BHLHB3

Genes (16): PPHLN1 PRICKLE1 KIF21A YAF2 RAPGEF3 CNTN1 TWF1 SLC38A4 AMIGO2 SLC38A1 IRAK4 SLC38A2 SLC2A13 ABCD2 NELL2 ZCRB1
Column: 1479-7364-3-3-221-S3.PDF-251-CPNE8

Genes (18): WNT1 FKBP11 HDAC7 SENP1 WNT10B RHEBL1 DHH VDR LALBA ARF3 TUBA1B CACNB3 CCNT1 PRKAG1 ASB8 PFKM COL2A1 DDX23
Column: 1479-7364-3-3-221-S3.PDF-252-HDAC7A

Genes (16): LIMA1 AQP6 FAIM2 PRPF40B FMNL3 TUBA1C AQP2 SMARCD1 TMBIM6 TROAP KCNH3 GPD1 ASIC1 SPATS2 CERS5 TUBA1A
Column: 1479-7364-3-3-221-S3.PDF-253-TUBA3

Genes (20): DAZAP2 KRT6A KRT77 KRT79 ATF1 TAMALIN KRT1 SLC4A8 KRT86 KRT83 BIN2 KRT8 KRT85 EIF4B NR4A1 KRT75 KRT82 KRT18 SCN8A KRT72
Column: 1479-7364-3-3-221-S3.PDF-254-LOC113251

Genes (15): IGFBP6 TNS2 TARBP2 SP1 SOAT2 MAP3K12 CSAD ITGB7 ATF7 AAAS AMHR2 MYG1 SP7 RARG ATP5MC2
Column: 1479-7364-3-3-221-S3.PDF-255-TENC1

Genes (20): DGKA BLOC1S1 HOXC6 COPZ1 PDE1B SARNP GPR84 HOXC5 CBX5 HNRNPA1 HOXC13 CD63 HOXC4 RDH5 ITGA5 DNAJC14 ITGA7 HOXC9 GDF11 HOXC8
Column: 1479-7364-3-3-221-S3.PDF-256-HOXC13

Genes (19): CNPY2 RNF41 SLC39A5 CDK2 MYL6B MYL6 PA2G4 CS IL23A ESYT1 PYM1 RAB5B SUOX SMARCC2 IKZF4 MIP STAT2 PMEL ERBB3
Column: 1479-7364-3-3-221-S3.PDF-257-DGKA

Genes (15): STAT6 NXPH4 INHBC GLI1 ATP5F1B SHMT2 LRP1 NAB2 ARHGAP9 INHBE HSD17B6 MBD6 NACA GLS2 DDIT3
Column: 1479-7364-3-3-221-S3.PDF-258-LOC283377

Genes (14): AGAP2 CDK4 DDIT3 DTX3 MARCHF9 CYP27B1 ARHGEF25 METTL1 DCTN2 PIP4K2C KIF5A OS9 CTDSP2 TSFM
Column: 1479-7364-3-3-221-S3.PDF-259-DDIT3

Genes (20): IFNG CAND1 TBK1 GNS NUP107 IRAK3 DYRK2 ATP23 XPOT USP15 LEMD3 SRGAP1 SLC35E3 RASSF3 CTDSP2 SAXO6 LRIG3 RAP1B HELB TAFA2
Column: 1479-7364-3-3-221-S3.PDF-260-CTDSP2

Genes (25): NAP1L1 E2F7 KCNMB4 CPSF6 FAABTP GLIPR1 PTPRB OSBPL8 SLC6A15 RAB3IP LRRC10 LGR5 TBC1D15 MYF6 YEATS4 CCDC59 PPFIA2 KCNC2 PAWR CSRP2 RAB21 CPM KRR1 MDM2 RASSF9
Column: 1479-7364-3-3-221-S3.PDF-261-SLC35E3

Genes (21): CEP83 CRADD DUSP6 ATP2B1 NR2C1 VEZT APAF1 NTN4 LUM ACTR6 POC1B EEA1 DCN CDK17 METAP2 ELK3 GALNT4 PLXNC1 NEDD1 BTG1 NUDT4
Column: 1479-7364-3-3-221-S3.PDF-262-DUSP6

Genes (15): CKAP4 DEPDC4 SLC41A2 NFYB GAS2L3 CHPT1 TDG IGF1 HCFC2 NT5DC3 RFX4 ARL1 STAB2 CHST11 UTP20
Column: 1479-7364-3-3-221-S3.PDF-263-DEPDC4

Genes (17): SELPLG GLTP USP30 MVK CRY1 UBE3B MMAB PRDM4 ISCU KCTD10 SSH1 FICD UNG SART3 ABTB3 CORO1C PWP1
Column: 1479-7364-3-3-221-S3.PDF-264-hSyn

Genes (18): FAM216A ACAD10 PPP1CC ATP2A2 IFT81 MYL2 GIT2 VPS29 OAS3 ATXN2 PPTC7 ERP29 RAD9B MAPKAPK5 BRAP SH2B3 ANKRD13A OAS1
Column: 1479-7364-3-3-221-S3.PDF-265-GLTP

Genes (20): FBXW8 RASAL1 OAS3 CIT HRK PRKAB1 RFC5 TPCN1 OAS2 SRRM4 DRC10 MED13L RBM19 WSB2 HSPB8 FBXO21 TAOK3 DDX54 DTX1 SDSL
Column: 1479-7364-3-3-221-S3.PDF-266-OAS3

Genes (17): P2RX7 PLA2G1B ACADS RPLP0 OASL MLEC CABP1 RAB35 SPPL3 HNF1A DYNLL1 CAMKK2 POP5 ANAPC5 SRSF9 RNF10 PXN
Column: 1479-7364-3-3-221-S3.PDF-267-LOC92558

Genes (15): DENR HCAR1 MPHOSPH9 PITPNM2 PSMD9 KNTC1 CLIP1 VPS33A DDX55 DIABLO HIP1R ZCCHC8 CCDC62 ABCB9 RHOF
Column: 1479-7364-3-3-221-S3.PDF-268-LOC283385

Genes (21): CHFR GOLGA3 STX2 DDX51 DHX37 ZNF84 SLC15A4 EP400 NCOR2 PUS1 ULK1 ZNF140 AACS UBC SCARB1 BRI3BP POLE GALNT9 SFSWAP RAN PXMP2
Column: 1479-7364-3-3-221-S3.PDF-269-DKFZp761B128

Genes (23): SKA3 FGF9 IL17D ATP12A LATS2 IFT88 ZMYM2 SPATA13 SGCG MTMR6 MIPEP TNFRSF19 NUP58 ZNF10 GJB6 ZNF140 RNF6 ZMYM5 GJB2 ATP8A2 MPHOSPH8 TPTE2 CRYL1
Column: 1479-7364-3-3-221-S3.PDF-270-ZNF140

Genes (19): GSX1 FLT3 ALOX5AP HMGB1 POMP BRCA2 USP12 FLT1 GTF3A CDX2 CDK8 MTIF3 UBL3 HSPH1 LNX2 KATNAL1 SLC7A1 USPL1 B3GLCT
Column: 1479-7364-3-3-221-S3.PDF-271-CDK8

Genes (19): ALG5 CSNK1A1L RFXAP RGCC NBEA LHFPL6 DGKH KBTBD6 POSTN PROSER1 PDS5B MAB21L1 STARD13 N4BP2L2 RFC3 FOXO1 AKAP11 ELF1 WBP4
Column: 1479-7364-3-3-221-S3.PDF-272-PFAAP5

Genes (19): RB1 ITM2B SUCLA2 LRCH1 KPNA3 TPT1 LCP1 TSC22D1 SPRYD7 ARL11 RCBTB1 PHF11 RCBTB2 CDADC1 EPSTI1 RUBCNL GPALPP1 NUDT15 FNDC3A
Column: 1479-7364-3-3-221-S3.PDF-273-EPSTI1

Genes (15): VPS36 TRIM13 DLEU7 ATP7B PCDH20 PCDH9 KLF12 UTP14C KLF5 WDFY2 DIS3 THSD1 TDRD3 SPRYD7 PCDH17
Column: 1479-7364-3-3-221-S3.PDF-274-C13orf1

Genes (22): MYCBP2 SPRY2 KCTD12 UGGT2 POU4F1 TGDS SLITRK5 MBNL2 ABCC4 DCT FARP1 EDNRB GPR180 RBM26 TM9SF2 COMMD6 UBAC2 OBI1 RAP2A SOX21 DOCK9 UCHL3
Column: 1479-7364-3-3-221-S3.PDF-275-KLF12

Genes (20): EFNB2 ARHGEF7 CUL4A TPP2 ABHD13 POGLUT2 IRS2 SOX1 COL4A2 PROZ ANKRD10 CLYBL TUBGCP3 ING1 BIVM RAB20 F10 DAOA TNFSF13B ZIC5
Column: 1479-7364-3-3-221-S3.PDF-276-CLYBL

Genes (18): LAMP1 CDC16 RASA3 RNASE11 TEP1 TTC5 TFDP1 APEX1 CHAMP1 RNASE7 OSGEP CCNB1IP1 DCUN1D2 PIP4P1 PARP2 ANG UPF3A TPPP2
Column: 1479-7364-3-3-221-S3.PDF-277-FLJ11305

Genes (22): C14orf119 RAB2B HNRNPC BCL2L2 HOMEZ METTL3 CDH24 SLC22A17 ABHD4 LRP10 ACIN1 PRMT5 PSMB5 HAUS4 SUPT16H ZNF219 RBM23 AJUBA CEBPE C14orf93 MMP14 SLC7A8
Column: 1479-7364-3-3-221-S3.PDF-278-ZNF219

Genes (21): SLC22A17 EMC9 DHRS2 DHRS4 TM9SF1 PCK2 MYH7 DHRS4L2 AP1G2 IPO4 PSME1 REC8 EFS PSME2 CPNE6 NRL CMTM5 DCAF11 MYH6 IRF9 CHMP4A
Column: 1479-7364-3-3-221-S3.PDF-279-SLC22A17

Genes (22): COCH HECTD1 ADCY4 CFL2 NOVA1 LTB4R2 DHRS1 SNX6 RABGGTA ARHGAP5 GMPR2 NOP9 G2E3 AP4S1 EGLN3 STRN3 TGM1 NPAS3 SCFD1 CIDEB NFATC4 LTB4R
Column: 1479-7364-3-3-221-S3.PDF-280-GMPR2

Genes (26): DNAAF2 FAM177A1 NKX2-1 MBIP PPP2R3C SLC25A21 RPS29 PSMA6 SSTR1 PRPF39 KLHL28 MIS18BP1 FBXO33 TOGARAM1 FKBP3 PNN RPL36AL MIA2 CFL2 MGAT2 SEC23A NKX2-8 LRR1 BRMS1L PAX9 SRP54
Column: 1479-7364-3-3-221-S3.PDF-281-CFL2

Genes (29): STYX KTN1 ERO1A CDKL1 CNIH1 VCPKMT LGALS3 NIN WDHD1 PSMC6 GMFB KLHDC1 POLE2 ARF6 NID2 GNPNAT1 CDKN3 GCH1 PTGER2 DNAAF2 FBXO34 DMAC2L TRIM9 L2HGDH NEMF DDHD1 MAP4K5 FRMD6 DLGAP5
Column: 1479-7364-3-3-221-S3.PDF-282-C14orf104

Genes (19): PSMA3 DACT1 ARMH4 JKAMP PRKCH HIF1A PCNX4 KIAA0586 SLC38A6 DAAM1 AP5M1 KTN1 PPM1A ARID4A PELI2 KCNH5 OTX2 TIMM9 PPP2R5E
Column: 1479-7364-3-3-221-S3.PDF-283-KTN1

Genes (20): SYNE2 RDH11 ATP6V1D ARG2 CHURC1 PLEK2 AKAP5 ZBTB25 GPHN MTHFD1 SPTB VTI1B RDH12 FUT8 MAX RAB15 EIF2S1 FNTB RAD51B SGPP1
Column: 1479-7364-3-3-221-S3.PDF-284-SGPP1

Genes (23): ACTN1 NUMB SYNJ2BP ERH RGS6 RAD51B EXD2 PCNX1 SMOC1 CCDC177 SLC39A9 ACOT2 MIDEAS ACOT4 DPF3 ZFYVE26 RIOX1 ADAM20 DCAF4 PSEN1 SLC8A3 ZFP36L1 SUSD6
Column: 1479-7364-3-3-221-S3.PDF-285-RAD51L1

Paper: PMC2742312 (part 2 of 3)
